Source: Rummagene, which extracts columns of genes from supplementary tables. Genes are given as human symbols even where the study used another organism, and not in the table's order.

Genes (16): AXL CASP8 CD68 FAS GAPDH GSDMD IKBKG IL12A IL6 MAPK12 MAPK3 MAPK7 MAPK8 MERTK NFKB2 RELA
Column: iovs-66-14-26.nxml--Gene

Paper: PMC12629131
